Paper: PMC12347136
Source: Rummagene, which extracts columns of genes from supplementary tables. Genes are given as human symbols even where the study used another organism, and not in the table's order.

Column: ijms-26-07595.nxml-Table_2-Channel_Name_Subtype
Genes (9): AQP3, AQP5, AQP9, ASIC3, CACNA1H, CACNG4, KCNN4, TRPC6, TRPM7
